Paper: PMC3556418
Gene lists read by software from the paper's tables and supplementary files (Rummagene). Names were converted to human gene symbols, whatever the organism studied; row order is not kept.

Column: 675906.f1.doc-0-S30
Caption: Search strategies and the detailed risk of bias assessment results are presented in appendices 1 and 2, respectively  Click here for additional data file
Genes (17): RPS29 RPS24 RPS5 RPS21 RPS20 PSMD1 RPS27 RPS19 RPS17 RPS18 RPS26 RPS16 RPS23 RPS25 RPS13 RPS15 RPS28
